Paper: PMC6892859 (part 3 of 3)
Gene lists read by software from the paper's tables and supplementary files (Rummagene). Names were converted to human gene symbols, whatever the organism studied; row order is not kept.

Column: 41598_2019_54812_MOESM2_ESM.xlsx-Cancer_associated_genes_CAG-5-HT3C2
Caption: found by chance (RR = 1.64, p = 7.83 × 10−5). Even more, 1/5 (**2**)  Supplementary Table 2
Genes (1104): MYRF, LMO4, SLC22A1, CCHCR1, CABLES2, DCBLD1, CYRIA, COL6A3, RNF182, PPDPF, CFAP44, FBXO5, SERPINH1, ADH1C, AIF1, STMN3, INHBB, MRPS30, KHDRBS2, PHOSPHO1, OPHN1, PRC1, HLA-DRA, SMAD6, CEP57L1, RHBDD3, GAS2L1, BRAP, TNFSF10, SLC6A19, PLXNC1, TRIM31, DAB2, ATE1, CCDC88C, PSD, ELL, CCDC121, CASP8, CDK10, NABP1, BIK, PRPF6, C10orf95, BCL2L15, APOM, TBXAS1, AGER, AFP, BAG6, NEBL, NOBOX, NDUFB3, SLBP, HLA-DQA1, DXO, MYC, PRCP, HLA-F, MALRD1, ITGA6, PHACTR2, SATB2, BICD1, RNASET2, ZNF577, SKAP1, KRT8, BRCA2, FOXL1, PGD, ZEB2, GRM4, RASL10A, INSIG1, STN1, PBXIP1, AP1B1, LIMA1, PAN3, ATOH1, WSCD1, WNT2B, HPGDS, FAM234B, CABLES1, SLC2A4RG, GPR179, UTP23, SLC4A7, KIF3C, ETS1, ZNF283, SLC14A2, HRH3, KARS1, PLCE1, GUCY1A2, POLR2A, GTF2H1, SLC1A1, RBBP8NL, ANKRD30A, SYNPO2, ST6GALNAC3, BRD9, IKZF1, SEPTIN4, GRB10, ADGRF3, NCOA2, UBE2T, FGF6, GRP, ZNF512B, MMP8, FRY, HOXB13, HSCB, MIER3, PLEKHG6, PAPOLG, ZFP57, SIX4, NDFIP2, SLC25A21, XPA, ABHD8, TACC1, MCM3AP, ZFP1, ANKLE1, DLX2, SLC14A1, CHRNA3, RPL6, LDAH, ARHGAP23, FRMD6, BCAS3, VGLL3, CYBC1, GOLGA3, TP53, LILRA5, HOXD3, MMP2, PHLDB1, PLIN3, PBX2, SP8, AIG1, MSRA, SUGCT, EBF2, CHD6, SPATA31H1, CDC42BPB, CTSK, ABTB3, SOCS7, KRT78, THSD7B, CDKN2B, C2, INTS10, EXOC2, GRID1, SFXN2, SLC22A3, GPX6, MACROH2A1, BRIP1, CIITA, FAM91A1, SPATA33, VCAN, ASH1L, DCST2, TSPO2, LTB, HECTD4, ABCB4, TRIM8, HLA-DQB1, MAD1L1, ELK3, ACTN1, COX18, HOXB1, TAL2, ROR1, TSGA13, UGT1A8, NAPG, ECHDC1, SLC10A5, NCAM2, PDX1, HYKK, LAMC3, PARP1, GABARAPL2, FABP4, MCL1, RETREG3, TMPRSS2, GGCX, WDR59, ACTL7A, LYPD6, MTMR3, LYPD5, GNG2, TNFAIP6, MLPH, ATF7IP, COX15, PTGDR, HCN3, RNF181, GKN2, EPAS1, THBS3, AVP, ULK4, ENTPD7, MMP7, ADRM1, ASCL2, ERCC2, SLC68A1, GABBR1, ZFP36L1, UNC5CL, IGF2, ZNF462, FLT3, SOX4, CCND1, FABP12, EFNA4, MTUS1, TIMM23, ADAM29, SNX32, DNAJC5, PTPN7, CDH1, STYX, SBF2, BAK1, ADH6, LAMA1, BCL3, ERBB4, ROPN1L, ATF1, HNF4G, AHR, BCL6, PRKN, DPF1, MTRF1L, NRIP1, EFNA3, ZBTB46, SMAD3, ZBTB38, TAFA5, SPMAP2, KCNH1, SUFU, ZFP91, CATSPER3, PLCB1, CUTC, DOCK3, IFNL3, UGT1A10, PRKCI, ZBTB18, ZGPAT, PARG, JAK2, CADM1, DNAJC1, GPR137C, FBXL15, MYO1D, TIGAR, NOTCH4, NKX2-3, MBIP, POLR1D, CYP17A1, CBX7, PLA2G6, GPRC6A, MRPL45, ELL2, GATA3, TGM3, MTCL1, ACTRT3, MAP1LC3B2, CHRNA2, ABCC2, LARP4, DCST1, ERC2, SEMA3E, PARP11, WNT4, DEF8, RMDN2, FGF10, TNXB, RAD51C, FOXE1, TMEM38B, PCNX1, NKX2-1, TCF7L2, PKD1L3, ATF6B, PRKAA1, MYCN, RNF5, ADAM12, TAGAP, MYB, B4GALNT2, DMAC2, TMOD1, FA2H, JARID2, AGR3, PADI4, MOG, CFTR, OR5AL1, SLC17A8, METAP1D, FLACC1, IRF4, RAD51AP1, TOM1, MTX1, ERBIN, OSBPL2, TCF3, FMN1, CHEK2, NKX3-1, CDC42, CYP19A1, CDH8, DNAH11, SLC25A26, RCC2, ATP6V1A, ZDHHC11, TNIP3, CUX1, PPP1R14A, GPX5, DLX1, FGFR2, NUDT11, KRT5, DUSP14, CHRNB4, EPHA7, TAP2, SRGAP1, HLA-B, ANP32A, KREMEN1, IRX4, ARID1B, MSMB, PTHLH, CSNK1A1, SLC22A2, HEMGN, LRRC31, PSCA, PRKACB, ADH7, ABO, PRPH, OR52N2, COX11, IL4, SSBP4, MTAP, ALDH2, ZBTB7B, TNS3, CEP85L, HLA-DQA2, CFDP1, BARX1, PPT2, IL13, SHC1, MLLT10, GLG1, HELZ2, IL1RAP, SKIDA1, MLKL, LPXN, IMPA1, BTNL2, MECOM, ARID5B, RAD23B, NAA50, MTG2, PPIL3, CD86, NUDT10, LPP, TBL1XR1, NALCN, TH, TBX5, SLC45A1, ARL5B, NOS1, PMP2, WDFY3, REL, TCF19, LPCAT1, LTO1, PRDM14, CLEC3A, CIROZ, CTNNA2, ZMIZ1, TRMO, RBMS3, LMTK2, OSBPL3, SMAD7, CYP21A2, SLC50A1, GRAMD1B, OVOL1, NXN, BCAR1, LIME1, ARMC2, CNTLN, SRP14, DTNB, FOXP1, FARP2, SCAF8, ITPR1, RNF149, SPRY4, ETV6, RAD51B, NR1H4, LAMA5, COPG2, XAGE3, CKS1B, EZHIP, PDZD2, FOXP4, CRTC1, FGF4, MSH5, FADS3, SYNJ2, SLC25A28, XBP1, RSPH3, PAX9, GATA5, TNRC6B, KATNA1, BORCS7, ARNT, LRRC34, TMEM129, TENT5A, HAO1, TBX3, KCNN4, CAST, RIF1, LSAMP, PIEZO2, BMP4, PSMA4, ATP1B2, ZBTB16, GPATCH2L, NANP, HLA-DQB2, ZFHX4, OR5V1, CYP1B1, BOC, CDSN, PRKAR2B, BIRC2, PIP4K2A, RAB3C, DLST, STING1, RGS22, TNFRSF19, TRPS1, SLC6A18, SPICE1, FBH1, ADAM15, WWC3, RHOU, KLF11, N4BP2L1, NID2, MDFI, CHST5, P3H2, BABAM1, SURF6, STXBP4, SPARCL1, CDKN1A, TGFBR2, BMF, VAMP5, PDLIM5, CCDC190, PARD3, ADAMTS17, MMP27, URAD, NGFR, LOC105373989, CSRNP3, GNPNAT1, PTGER4, GDPD5, KLF12, NOC3L, HLA-DOB, KIF1B, SH2B3, ESR2, BLK, SCARB1, PSORS1C2, KLF4, TXNDC16, PLEKHA6, PARP4, HSPA12A, SLC7A8, HELQ, MKLN1, MRTFA, SKA2, FBP1, HLA-DRB1, TMEM45B, ARHGEF10L, RPS21, ACTA2, UCK2, EGLN3, TPCN2, ANKS1A, LNX2, CHMP4C, CNTN4, ANO7, PEX14, CBX8, MUS81, MC1R, RFWD3, SYNRG, TENM3, SLC12A7, PKHD1, SRC, GNGT2, MYEOV, YAP1, NOL10, SSBP2, LAMC1, TNFRSF1A, RIT2, BUD13, EGFL8, GMCL1, ZNF429, UBE4B, RFX6, TMTC1, ITGA9, ABHD16B, CFL1, MAP3K1, HPSE2, NCBP1, MUC1, WDPCP, RASSF6, TOX3, GLOD4, ARHGEF5, RANBP9, LITAF, AKT1, ZMYM4, HNF1B, MRM3, NFKBIZ, EBF1, DDC, TNNT3, ZNRF3, SNX16, TACC3, ISYNA1, TTC28, INS, LILRA3, RYR2, RNGTT, PSD3, CENPE, SIVA1, KCNC4, TERT, CYP1A2, GPN1, MXI1, MYRIP, MICB, ADSS2, PDGFB, CUBN, POU5F1, SLC7A3, TFRC, JAG1, TRIM37, PHLPP2, LDLRAD4, SEC16A, ADAT1, CDX2, BOK, ZNF365, TPD52L2, KLK2, PITX1, SP4, EIF3H, PRLHR, ACVR1B, DPM3, CHST9, RHPN2, FNDC11, ZC3H11A, CLPTM1L, METTL4, TBL1X, TARDBP, CTDSPL, SLC10A2, MIER2, ADH1B, ABRAXAS1, TAF1B, ST3GAL1, PDE4B, PDE4D, WHR1, ADO, PSMC6, RGS17, ADAMTS13, TBC1D3, EGR2, OR4F15, CEP72, MED13L, CTRB1, LTA4H, GDF7, APCDD1, TEX14, GPR37, CASP10, AOPEP, EGFR, NEU1, CHRNA5, N4BP2L2, LENEP, EZH2, KLF5, FADS1, SPSB2, LRFN2, BCKDHB, RAD21, SMG6, BIRC3, RAD52, OR8U8, GSX1, EIF4B, TICAM1, PIGU, KLF14, TYR, ABCC4, AFG1L, TASOR2, LGR6, MIPEP, TRIP13, ERO1A, DDX52, NLGN3, LIPG, SYNGR2, NAF1, EIF2S2, DOCK8, SIAH2, GOPC, CTRB2, STK25, KCNE4, ITPR2, NSF, TTC33, PYGL, MMP20, GPSM3, TNS2, CCDC117, TIPARP, ARFRP1, CTBP2, LIPC, ASIP, C6orf15, SAMD10, SPOP, PLEKHM1, SRMS, HAP1, VAMP8, COL1A1, ATM, EIF2AK4, TNFRSF6B, BARX2, ARL3, NCOA1, CLSTN2, TBX1, HAPSTR1, MYL10, METAP1, TBC1D3F, UCKL1, CXCR5, CACNA2D3, XXYLT1, ACAD10, PIK3C2B, GLB1, ZNF230, SLCO3A1, FTO, USP44, NR5A2, MACF1, PTPN23, PAXIP1, ACTR1A, CTNNB1, DCLRE1B, CD9, B9D2, CCDC170, DUSP23, DTYMK, GALC, TGFB1, ATP9B, FKBPL, RNF43, KRT85, PPM1E, PRAC1, GSDMC, MCUR1, GINM1, PSORS1C1, CYS1, PSMC3IP, SLC45A2, SCG5, RNF146, PREX1, FSTL5, CDKAL1, NTN4, TGFBR1, TTC9, CDCA7, POT1, NKD2, TP63, MMADHC, C17orf78, HOXD1, PADI6, PTK6, CYRIB, PMVK, HYCC2, FOXO3, WNK1, ASXL2, LHPP, SFPQ, PRRT1, BICC1, LRRN2, ERAP1, PTPN2, CPS1, JUP, PYGO2, TPRG1, DCC, VPS53, KIAA0825, ARMC9, SLC6A3, IGF2BP1, GRM7, SEMA5B, GCSAML, ETAA1, DUSP10, EHBP1, KITLG, FOXF2, DMRT1, GPC5, SLC41A1, ANKRD17, SIDT1, PPFIBP2, CCND2, SLC30A8, C22orf31, TAB2, ANXA9, GMEB2, ECT2L, PHB1, PAX8, SOX9, ADCY2, NRG1, EFNA1, GRIN2A, FOXQ1, MDM4, OR2C3, CNNM2, FADS2, TMEM231, SHROOM2, FABP5, CSGALNACT1, MGAT5B, APOBEC3A, MX2, SALL3, MYNN, JAZF1, HLA-A, NEDD9, TSTD2, CFB, AFM, HBS1L, RALY, MMP10, SAXO1, DACT1, RSPO2, HCN1, CERS2, KCNA3, FBN1, COL15A1, C4A, HNF1A, TET2, AGPAT1, GOLPH3L, GSTM1, USP38, ZNF512, TPPP, NCR3, EZR, C4B, HIPK1, GRHL1, ATG4B, MAGI2, ROS1, TPH2, ADAMTS16, SMG9, LRIG1, EWSR1, CUEDC2, RUNX1, NCOA7, GPRC5A, SIX1, ITSN2, LINGO2, ABCB5, HECW1, CUX2, RXFP1, HERC2, CWC27, CCNE1, GAS2L3, AR, ALDH1A2, PTPRJ, ARAP3, HLA-C, POU2AF3, NAALADL2, EEFSEC, CDCA7L, UBAC2, CBX6, PCBD2, AP4B1, OCA2, MYO6, GKN1, MICA, BCL2, ST6GAL1, DMRTA1, SCYL2, GPATCH1, OPCML, NELFE, ZNF652, CHST6, SH3PXD2A, KCNQ3, TEX11, ETFA, VTI1A, LSP1, SETDB1, ADAR, ARRDC3, THAP4, ZBTB20, TFEB, ARL4C, POU5F1B, DPP6, PTPN22, GALNT14, ABI3, DIP2B, TMEM123, TSBP1, IFNL4, HAPLN1, TGM5, FAM227B, SESN1, HEATR3, TDP2, GPR143, BOD1, FLAD1, FOXF1, BMP2, ADGRB3, ADNP, FGF19, TLCD3A, CYCS, LDHD, CLDN11, WDR43, CEACAM21, BPTF, AS3MT, EOMES, CLK1, DDHD1, ZBTB10, ESR1, KLK3, TSHZ1, TFF1, TNFRSF13B, RTEL1, HTR3C, NPAS3, TMEM170A, CRP, EMID1, PRPSAP2, POLR3B, HTR3B, EFCAB11, CEBPE, HLA-DRB5, ACACA, CDKN2A, HDLBP, BACH1, RRM2, BNC2, STC2, FEN1, POLD3, CLK3, KCNMB2, EEF1A2, RSPO1, PTPDC1, EYS, FGF23, DHX35, FGFR3, GALNT3, NEK10, HHLA1, NAA25, SKIC2, DAZL, SLC35D2, ANKRD16, GDI2, KCNN3, ASZ1, KLHL18, PPP1R15B, SMARCAD1, ADAMTS6, FERMT2, USF3, ZFAND1, TUBA1C, GREM1, GEMIN4, THADA, ALB, WBP1L, TADA2A, SKIL, TNF, HTR5A, CDYL2, GRIK1, NAT2, PAG1, SLC25A44, HOXB2, FGF3, HEY2, MCF2L, NPFFR1

Column: 41598_2019_54812_MOESM2_ESM.xlsx-Oncogenes_OG_TSG-ABL1
Caption: found by chance (RR = 1.64, p = 7.83 × 10−5). Even more, 1/5 (**2**)  Supplementary Table 2
Genes (1610): TOPORS, HSPA5, BCR, CREB1, RPL5, SSX2B, SGMS1, TRIM24, TSC22D1, FZR1, SELENBP1, CDH5, TGFBR3, POU6F2, TIPE2, E2F3, SOX4, OLR1, SRSF6, KLK6, BRF1, ZFHX3, IKBKE, ARHGEF5, SYT1, NINL, RAB25, ERAS, ITK, MAD1L1, USP6, KDM3A, CDKN1B, RAB11A, SNCG, ELF4, ABI2, SPINT2, FH, G0S2, ITGA3, FEV, MCF2, BARD1, SHPRH, FOXO4, MSMB, CXCR4, NRBP1, INPPL1, ID1, CTDSPL, CMC4, IKZF1, SDHA, AFF3, RTN4, CAMK1D, AKTIP, HTRA1, LETMD1, HOXD9, PRKAA1, LHX4, SMO, NR1I2, MDC1, MT1G, CBL, TMPRSS6, PF4, TCL1A, CHD1, CTCFL, MAPK10, ZDHHC2, VEGFA, PRKCE, DCUN1D1, CDK6, CBFB, WNK2, LTF, JDP2, TPTE2, TXN, TCEAL7, CDKN1C, MRTFB, PDCD4, CEP43, DUSP26, YES1, EIF5A2, MAP2K4, RGL4, PPP2R1B, GNAI2, CRKL, SPATA4, CFTR, HOXA9, ONECUT1, FBXO25, LCN2, PRDM5, ENTPD5, CDON, EGR2, ZNF217, CAPG, TFG, MST1, DDX3X, UBE3C, PEA15, STARD13, MBD4, SACK1D, GANAB, BIRC3, OSCP1, MMP12, NRF1, PARK7, RALGDS, PAFAH1B1, STRADA, IRF8, BRMS1, TAC1, PNN, WWTR1, CXCL2, HIVEP1, NOL7, KIF14, CTCF, KANK1, MRAS, MAF, SRSF1, ZBTB48, AKT2, PDZK1IP1, THRB, FLI1, EAF1, TMEM127, CBLL1, HINT1, PAX2, MME, MYD88, TSPAN32, FBXO32, KLF10, NANOGP8, CCDC6, GPC5, MT1M, CYP24A1, SIRT2, SETDB1, EPHB3, SPINK7, SYK, ZBTB18, BCL9L, TP53BP1, ALOX15B, MAPK9, MFNG, YWHAQ, PPP3CC, STYK1, EED, FOXA1, RASSF2, GPX3, AGFG1, HAX1, RHOC, CREBBP, RITA1, PLXNB1, PDGFRB, FDPS, EDA2R, BICRA, DNAI7, CCDC154, EEF1A2, FGFR2, TAF15, PPP1R14A, ING3, TLE1, ARMC10, FYN, THBS1, LIFR, TYRP1, CD82, TFPI2, ING2, FYRD1, DKK1, ACY1, HTRA2, ETS2, FGF3, AURKA, DDHD2, CYGB, RAF1, KDM8, CAVIN3, FGFR1, ST7, PDGFRA, HIF1A, TUSC1, RHO, ESPL1, HRAS, PIK3R1, NCOA4, MOB1B, EPB41, FOXA2, KLF5, FAT4, RINT1, AKIRIN2, CEACAM6, H2AX, AIMP2, TSPY1, CST5, CASP2, TRIM28, CXCL1, AGRN, MNT, ALOX15, ZBTB4, MCM9, EGR1, TRIT1, RNF43, PIAS1, ADAM28, DMBT1, ANXA7, ITGA7, TBC1D1, SOCS1, BIRC2, ETV4, CTSZ, BASP1, AIM2, SPOP, PGR, DUSP12, KDM5A, MEIS1, SSBP2, CDH11, DIRAS3, HACE1, SH2B3, RAP1GAP, PTGDR, GPM6A, SYT13, SMYD4, SMARCC1, CSNK2A2, PATZ1, MSI1, RASAL1, ASCL1, EXTL3, ITGA5, PIR, ATF1, CUL1, DAPK3, LDHB, GRK3, VPS53, CTNNB1, CCN4, EMP2, HNF4A, LIN28A, MXI1, SALL2, CCN6, CLDN1, GLS2, RBM6, STAT1, WNT5A, KDM2A, JUND, RAB18, PLAG1, MCTS1, PPP2R5C, SETD2, AFF1, CDKN2B, TNFAIP3, STK11, BIK, DSC3, RRAS, CDX2, BRSK1, DIRAS1, MAP4K1, TKTL1, RUNX1T1, TSPAN13, SFRP5, EYA4, GPRC5A, SERTAD2, PCDH9, DAXX, SIRT6, SWAP70, GALR2, KSR2, ARHGEF2, GLO1, SPTBN1, PRDM4, PER2, MYO1A, CXCR2, CHEK1, WNT2, ZBTB16, RSF1, SH3GLB1, VWA5A, SOX11, CCND1, ERGIC1, ING4, DMTF1, NTRK3, ADAMTS8, LAMTOR5, PELP1, BIN1, ANGPTL4, ZC3H10, BTG3, ETS1, SMURF1, TNK1, CHST10, EEF1E1, DLC1, IGFBP3, RACK1, NTRK1, RNASET2, ABL2, TBC1D15, NSD1, MAFB, ENTREP3, EPHB2, LMO4, GJB2, MUC4, PLXNC1, BAX, CTNND2, TBX3, RBBP8, PPP2CB, BCL6, TAT, CHFR, ELK3, RNF8, DND1, ATMIN, SASH1, PYHIN1, ADAMTS18, SNAI1, ZNF382, PPP1R10, MCL1, SCUBE2, ADAM9, TES, NF2, HSPA1A, TFE3, PTPRT, FIP1L1, FGF10, OLFM4, PEBP1, CXCL10, CDKN2C, EVI5, ZIC2, RBL2, BTG4, MET, SLC3A2, TRIM31, RUNX3, PKD1, TNFRSF10B, LIMD1, ALPL, WNT3, BCORL1, PHLPP2, COPS2, PTP4A2, PHLDA3, XPO5, CAMTA1, RARB, PRDM6, LSAMP, MARVELD1, CADM2, ECRG4, TYMS, ZNF292, BRINP1, NOTCH3, NPRL2, HDGFL2, TCHP, IRF4, FOXO3, BHLHE41, CDK4, CMTM3, GLI1, SMARCA4, IGFALS, RAD23B, BCL2A1, ALDH1A1, SIRT4, SPAG9, PDLIM4, ZMYND11, PIGU, SMARCB1, TNS4, BMP4, MAML2, PCDHGC3, BCL2L1, RBP1, SATB1, DDIT3, GORAB, PRKCB, DPPA2, BLCAP, DOK2, CTNNBIP1, NUTM1, CDKN2A, POU2F3, IQGAP2, PADI2, EPB41L3, PTPN12, NR2C2, SEPTIN4, TRIM35, GOLPH3, ZNHIT6, KISS1, KRT19, HMGN5, CNTNAP2, ARID1A, MEF2C, GSK3B, FBXW7, BCL2L12, CRLF2, NEDD9, AIF1, CENPW, FOXM1, MPL, FOXO6, GPAT4, AR, CTTN, EMP1, PPP2R1A, CREM, HIPK2, BLK, ANP32A, AIMP1, WNT10B, NUP98, MTOR, TMPRSS11A, FASN, MLLT1, ARL6IP5, IRF3, NFIB, KCNRG, CEBPD, FOXD3, PBX1, PPP1R1B, CYB561D2, RCHY1, JAK1, SRSF3, GNA13, CYB5A, CDC25C, MAL, CARD11, LMO2, SCYL1, IFT88, BMPR1A, RBM14, NUP214, AJAP1, ST13, HIVEP3, CHUK, BTK, KLF8, FAS, PRDM12, AFDN, TOM1L2, GKN2, CUL5, KRIT1, TRIM8, ESR2, DCD, HHEX, PIM2, HNRNPA1, E2F1, PAX5, UNC5C, WNT10A, PAEP, TGFBI, TMEFF2, ETV3, MERTK, PAWR, SALL4, APC, PTPN2, NUAK2, SEMA3F, TET2, DKK3, MITF, GABARAP, CNTN2, GAS1, SMARCA2, MINDY3, AHI1, UFL1, SLIT2, FRS3, PANO1, HOPX, STIL, CEACAM1, BCL10, AKR1B1, GSTP1, CSF1R, PLK1, MPST, PRDM14, NBPF12, FOXP1, GLI2, VAV1, MUC1, VIM, ITGAV, SFRP4, FOXC1, FRK, BMI1, VAV3, PTP4A3, SS18, BMP7, RASSF4, BCL11B, EEF1D, CCNC, IER3, ZNF366, ARMC5, PRDM11, PTMA, CNDP2, TNFRSF18, YAP1, GSN, RBM4, MACROD1, SET, TCF3, BMPR2, USP22, IGFBPL1, EIF3F, CYLD, GLIPR1, MSH2, MYBBP1A, ELK1, NR4A1, STAT3, DIABLO, STK10, TFAP2A, CXCL3, IGF2, CBLB, ADAMTS9, BCL6B, RASL10A, FANCG, SAMD9L, DUSP5, PDGFRL, TNFSF9, RBM5, ZFP82, WT1, CXCL12, BMF, PLAAT3, DLG1, ERBB2, MYCN, MAP3K8, CSF3, NAPEPLD, YY1AP1, PPP1R13L, FOSL1, PIK3CA, IRAG1, MTUS1, RBBP7, BOC, PCLAF, TAGLN, DOK3, PACRG, CBX8, RBMY1A1, GSK3A, MST1R, EPCAM, OSGIN1, PPARA, FZD2, MT1F, UBE2C, SUFU, MLH1, SKI, GTPBP4, NKX3-1, GNAT1, RIOX2, MOS, DDB2, FLT3, TAL2, SPRY4, BRCA2, ARAF, DLX5, IGF1R, HSP90B1, CSNK1A1, BCL11A, DSG3, ZFP36L2, ANXA1, NECTIN4, NPAS2, ADARB1, PTK2B, LRIG1, ASPSCR1, CD24, ETV6, INTS5, PCDH8, SOX1, PRICKLE1, KRAS, JAK2, ARG1, CCNE1, LEFTY1, RBL1, ERBB4, RNH1, CDK1, BBC3, EPHB6, SAG, SEA, TMEM140, CTNND1, SPARCL1, FGR, ERBB3, EPAS1, SRSF2, IGF2BP1, TBX5, UHRF2, NHERF1, CIZ1, DENND2B, PPP2CA, MT2A, WIF1, BCL9, FLNA, FABP3, TP53INP1, PDSS2, CT45A1, CBFA2T3, TRIB2, WDR11, HOXA1, LOX, RPS6KA2, LATS2, DIS3, EVI2A, PLAAT2, NEDD4, CDH1, AMH, USP12, RPRM, FADD, CCNDBP1, BEX2, PLD1, SRPX, PPP2R2C, HRG, SAA1, PDGFA, YPEL3, PHOX2A, RPL23, NR4A3, ARL11, MAT2A, UHRF1, GSTT1, TRIM32, AXIN1, RANBP9, RNF111, LIN28B, MLLT11, ZNF268, CHIC1, AZGP1, DUSP1, NGFR, SERTAD3, PLCB3, ZFP36, GOPC, PTPA, CRNN, GGNBP2, CDK2, ACVR1C, PRKAR1A, KLF4, KMT2C, PHACTR4, ELL, MADD, WWOX, SOX15, TRIO, ESRP1, BLID, IGF1, DDR2, THBD, MYC, EZH2, DNAJB1, LCK, ARID2, EGLN1, SCRIB, GADD45B, IL17A, CHL1, CASP8, CDC25A, IRF1, SEPTIN9, ESR1, MAP3K7, NRAS, KLF2, PBK, SIAH1, INTS4, PDS5B, GATA6, MLANA, LITAF, KAT5, NRSN2, NAAA, IRAG2, RAB22A, RIT1, ANP32D, DNAJB4, RND3, YY1, HPGD, ARB2A, FLCN, ATM, MAGEA11, RNASEL, TRIM15, PCDH17, NANOG, EPS8, TTF1, FUBP1, PIWIL2, SETBP1, GBP1, CADM3, YEATS4, S100A8, CDC6, RAB23, UNC5A, MCC, FGFR3, EGLN3, ATR, CDKN3, LMX1B, GLI3, DUSP9, VDR, MFSD2A, WFDC1, TRIM3, LIMA1, LRRC3B, MIEN1, PRMT5, SIX1, TBC1D3C, ECHS1, PTTG2, CDH17, LHX1, PTCH2, PLA2G7, SMAD2, WNT11, MALT1, DCC, CSMD1, AHRR, FGF8, DOK1, YWHAZ, GPR132, SSX2, IRF2, RAP1A, AXIN2, NOTCH2, ARHGAP29, CCAR2, CKS1B, NCOA5, CDCP1, RPS6KA6, NFKB1, SART3, TNFSF12, UBE2QL1, LATS1, PEG3, CTBP2, FGF6, CXCL14, HSPB1, NOP53, LEF1, AKT1, SAFB2, CFLAR, MIA2, EHD3, BRF2, LLGL1, CBX7, NDST4, EBF3, HTATIP2, BCL2, RPL11, RASSF3, GADD45GIP1, CSRNP1, PTPRJ, CUL4A, TCF7L2, GAB2, NSD3, ARHGEF1, THY1, APAF1, PAIP2, NDRG4, SKP2, LRRC4, NRCAM, ERVW-1, PAX3, PTPN6, TCF4, WNT7A, CREB3L1, SERTAD1, ANAPC1, STUB1, SFRP2, PAK5, TSLP, JUP, AHR, PARP1, NUAK1, MMS22L, FGF4, GMNN, CLU, WNT1, UIMC1, CDC5L, CITED2, BECN1, HLF, ZNF668, BMP2, TPD52, PINX1, THSD1, TBX2, LEFTY2, DUSP6, GATA4, CDK14, PROX1, EWSR1, PRDM9, NDN, INTS8, CHEK2, VIL1, TSPAN1, NR0B2, TREX2, HCAR2, TCP1, AMER1, MECOM, CCAR1, CDK5R2, KDM3B, CADM4, SYNM, BANP, SPARC, EN2, SLC5A8, PYCARD, CAV1, CMTM5, DENND2D, TEC, WAPL, UBE4B, YWHAG, TAF1, RTN4IP1, FGF5, LMO3, CCN2, MTAP, ROR2, PHB1, SUZ12, IFNG, MNAT1, ZMYM2, CDH13, TREH, FOXQ1, LIN9, HOMER2, BRAF, TRAF6, GNMT, SDHD, IRX1, BLM, RET, HLTF, SREBF1, BAALC, GSDME, PLA2R1, INTS7, LXN, CBX5, TBC1D7, TMEFF1, FEZF1, RBMS3, ITGB1, JUN, INTS3, ATF3, AKAP12, HDAC3, CRK, ZNF703, PDGFB, NET1, PTPN1, ALDH1A2, NME1, SEC62, RB1, TTC4, TP63, PLAC8, ZHX2, PHF6, AHCYL1, PPM1L, MARCKS, CROT, RARA, HDAC1, JUNB, DNMT1, UCHL1, ELAVL1, CD44, BRD4, MN1, EMSY, CIP2A, CUX1, RIGI, TLX1, RASL11A, HES6, GALR1, E2F5, LAT2, RRAS2, MYO18B, SGK1, MYCL, LHX6, PCGF2, CNR2, XRCC5, GPC3, CRYAB, FOXL2, LZTS1, FHL1, AGTR1, FBP1, TWIST1, NOTCH4, RASSF8, NKX2-8, PIN1, RBM38, BATF2, CDO1, KL, DAPK2, RHOB, NF1, GRM1, SP100, PITX2, MAS1, RB1CC1, EIF4E, EPHA3, ACHE, WDR48, IRF5, DCDC2, INTS6, FOS, PTCH1, MACC1, HTRA3, CXXC4, TP73, IL24, TALDO1, PBX2, SEC14L2, SERPINB5, PTTG1, DIDO1, FSTL1, EFNA5, CHD5, PTPRC, ING5, COP1, HMGA1, BCKDHB, SLC12A5, HOXD13, LAPTM4B, STAT5A, EXTL2, XAF1, DNMT3B, SOX2, PFN1, EGFR, UBIAD1, PTPN11, SOCS3, S100A4, HSPA4, CYB5R2, TANK, MYB, TSC1, RUMY1, KDM6A, INTS2, PPP1CA, IGFBP7, ZBTB7C, DAB2, DNPH1, DAB2IP, ADGRF1, TIMP3, SMR3B, EDNRB, RAB7A, COPS5, BMP10, MOB1A, ING1, PPARG, PAX8, ROCK1, GATA1, MZB1, MLH3, CAT, VEZT, USP33, CDK2AP1, PALB2, E2F2, BNIP3L, MDM4, FOXP3, KLF6, RUNX2, RNF144A, MAP3K4, BAIAP2L1, PRR5, ERG, PHLDA2, EML4, SFN, NFKB2, PGRMC2, SPRY2, IGFBP4, AKAP13, NDRG2, XIAP, PIM3, DUSP22, CHD1L, UNC5B, INTS1, PRDM2, FBXL13, CST6, TCL1B, DCUN1D3, CDH4, PTPRK, PTPN13, UVRAG, PRDM15, AGAP2, GADD45G, ID4, PRAME, HOXB13, CDK8, INPP4B, RPA1, PRDM16, MTCP1, NNAT, ABCG2, EPHA2, DICER1, PAX6, MEN1, NUMB, KIT, NEURL1, USP4, ACOD1, STMN1, ASS1, ZNF185, GPM6B, GATA5, IL17RD, MRE11, SKIL, ERRFI1, DNAJA3, CCNL1, ARF1, BAP1, ZFAND4, PA2G4, CUL7, PARM1, CTNNA2, PANX2, SMAD4, FES, SAFB, GKN1, TRIM13, PBRM1, HAS1, FBXO31, TUSC2, GNA12, PPM1D, ROS1, ERF, LMO1, LMNTD1, SHQ1, PRDM1, NEDD4L, ILK, RAB8A, EPHA1, PLK5, TSG101, CEBPA, MEFV, PRDM8, FBLN1, DPH1, KDM5B, GNAS, IL7R, RFC3, TGFBR2, CPNE7, MYH9, FOXO1, PPM1A, HIC1, PRODH, FUS, ISG15, UNC5D, TNFRSF10A, VAV2, CNN1, TP53, DFFA, DACH1, RAC1, ADPRH, CTNNA3, TWIST2, PLEKHO1, PLAGL2, BRCA1, ROBO1, BIRC5, GNAQ, GJA1, DNMT3A, SQSTM1, EXTL1, MLLT3, PRKCD, TRIB1, SLX4, CCDC136, EIF3I, MUS81, DNAJC11, MAFA, SSX1, CABIN1, SPI1, RHOBTB2, VHL, AIP, GREM1, MAPRE1, DLK1, PTEN, TNFRSF12A, AFAP1L2, PCDH10, MAX, SBSN, EZH1, TRIP6, RING1, HBP1, PRKCA, PHLPP1, SRC, PLCD1, DPPA4, MIA, PHC3, STRA6, TACSTD2, CUL2, TP53BP2, AKAP9, CASP5, PRKAA2, ZIC1, RASAL2, IST1, GFI1, CADM1, TBL2, HECA, NFATC2, TAL1, HIRA, TBC1D3, RBM15, ETV1, REL, TNFRSF1B, KIF7, NIT2, DCN, KMT2A, HEPACAM, NINJ1, PLAGL1, RUNX1, EIF3E, SLC39A1, PIWIL1, S100A11, VSNL1, SERPINI2, MTDH, TSSC4, EAF2, CRIPTO, CCNB2, IGFBP5, IKZF2, GFI1B, ARID3A, PSIP1, GADD45A, CIC, L3MBTL4, SYNPO2, CSNK2A1, LGALS7, CSF2, DCLRE1A, PAK1, SIRT3, ASXL1, CSF1, SRGAP3, SDHB, RGR, BTG2, FGFR4, NCOA3, PDCD5, HSPB7, NDRG1, FOXG1, TINCR, YBX1, FRAT1, GRIN2A, LRIG3, GALNT10, GUCY2C, LSM1, PIM1, ZMYND10, HSPD1, ELOA, TSC2, ECT2, URI1, AXL, SOD2, EI24, NSD2, PLK2, ESRRB, S100A7, CCDC28A, NOTCH1, RHOA, CABLES1, MCF2L, MCPH1, SIRT1, KLK10, PLCE1, DACT1, PTP4A1, SEMA3B, DEFB1, SFRP1, RPL10, PSMD10, FAT1, RERE, PML, BRD7, CDKN1A, CAMK2N1, PRDM10, HMGA2, RASSF10, SCGB3A1, PKNOX1, COPS3, ZYX, ARHGEF12, TGM3, EPHB4, BCL3, NBN, FXN, IRS2, RASSF5, RECK, CNOT3, SLC39A4, PLAAT4, PDX1, DEUP1, AHNAK, IGF2R, NKX2-1, DMD, CCNB1, MFHAS1, KDM4C, EHF, PTK7, CXXC5, CACNA2D3, PRKN, BMAL1, NUPR1, EXT1, TFCP2, TRIM62, SOX7, NPM1, KIF1B, CDC73, LRP1B, ID2, CD4, RAD51C, EXT2, BCL2L11, IDH1, ACTN4, HACD4, IFI16, TGFB1, PLA2G2A, OPCML, CRTC1, RBM3, RNF180, RBMX, XCL1, MBD1, S100A2, SFPQ, DPP4, ALK, SMCHD1, DAPK1, RASL10B, FNDC3B, FHL2, EEF1A1, TMPRSS2, IKZF3, THRA, PRKCI, PTPRD, DSP, DDX6, PTPN23, CSF3R, RASSF1, SHISA3, FHIT, KAT6A, AQP1, PTTG1IP, ZBTB7A, DLEC1, ITGB3, BLNK, SIK1, PAX4, CLDN23, MTSS1, MDM2, PRDM13, TPR, TXNIP, OTX2, DEK
